Paper: PMC5609950
Gene lists read by software from the paper's tables and supplementary files (Rummagene). Names were converted to human gene symbols, whatever the organism studied; row order is not kept.

Column: oncotarget-08-63646.nxml--Gene_symbol
Caption: (FFPE) samples were exposed to a high concentration of Tris-buffer with boiling (Supplementary Figure **1**)  Summary of the protein profiles with high expression levels detected by shotgun proteomic assays in ovarian carcinomasSpectral countsC3ARF5ABP1APOA4BCLAF1B4GALT1CGNCOL4A3DSTNCTSCEPS8L2FBLN1USO1GLRXHK2IGFBP7ITGAVITIH1ITIH3KANK2LAMB3LEFTY1LEFTY2LBPLONP1GAAMCCC2FDXRNCSTNNAPRT1PSAT1PKP3PUF60GLT25D1PLOD1PSMA3RCC2RAB5ARAB5BRPRD1BRNASET2RUVBL2QSOX1SURF4GPNMBTRPM3TTLL12C14orf166VCANVWA1VWFATP6V1E1ATP6V1G1
Genes (52): APOA4 ARF5 ATP6V1E1 ATP6V1G1 B4GALT1 BCLAF1 C3 CGN COL4A3 COLGALT1 CTSC DSTN EPS8L2 FBLN1 FDXR GAA GLRX GPNMB HK2 IGFBP7 ITGAV ITIH1 ITIH3 KANK2 LAMB3 LBP LEFTY1 LEFTY2 LONP1 MCCC2 NAPRT NCSTN PKP3 PLOD1 PSAT1 PSMA3 PUF60 QSOX1 RAB5A RAB5B RCC2 RNASET2 RPRD1B RTRAF RUVBL2 SURF4 TRPM3 TTLL12 USO1 VCAN VWA1 VWF
